Paper: PMC6591233
Source: Rummagene, which extracts columns of genes from supplementary tables. Genes are given as human symbols even where the study used another organism, and not in the table's order.

Column: 41419_2019_Article_1708.nxml--Channel_subunit
Caption: resistance of breast cancer cells57, and promotes colon cancer metastasis via the hypoxia-inducible factor **1**  Different members of the TRP family and their main characteristicsTRPC subfamilyTRPC1TRPC2TRPC3TRPC4TRPC5TRPC6TRPC7TRPV subfamilyTRPV1TRPV2TRPV3TRPV4TRPV5TRPV6TRPM subfamilyTRPM1TRPM2TRPM3TRPM4TRPM5TRPM6TRPM7TRPM8TRPA1 subfamilyTRPA1TRPML subfamilyTRPML1TRPML2TRPML3TRPP subfamilyTRPP2TRPP3TRPP5
Genes (27): PKD2L1, TRPC1, MCOLN2, TRPM8, TRPC4, MCOLN3, TRPM3, PKD2, TRPV1, TRPC5, TRPM6, TRPV2, TRPV6, TRPC7, TRPM2, PKD2L2, TRPM5, TRPV4, TRPC6, MCOLN1, TRPV3, TRPC3, TRPM4, TRPM1, TRPV5, TRPA1, TRPM7
